Paper: PMC6489260
Gene lists read by software from the paper's tables and supplementary files (Rummagene). Names were converted to human gene symbols, whatever the organism studied; row order is not kept.

Column: 12920_2019_Article_502.nxml--Upregulated_mRNAs
Caption: of the same urine samples were detected using Affymetrix expression arrays. A total of 88**3**  Top 10 up- and downregulated mRNAs between stone-forming and normal groupRNU6-43PBCL2L14UBAC1GULP1CLEC14ACCNL1CASP4SLC41A3CAMK2GPDK4
Genes (9): ANGPTL3, ASCC2, CDH4, METTL2B, NBPF15, NT5E, NUP62CL, RPS26, TAF1

Column: 12920_2019_Article_502.nxml--Downregulated_mRNAs
Genes (9): BCL2L14, CAMK2G, CASP4, CCNL1, CLEC14A, GULP1, PDK4, SLC41A3, UBAC1
